Paper: PMC10806268 (part 29 of 167)
Source: Rummagene, which extracts columns of genes from supplementary tables. Genes are given as human symbols even where the study used another organism, and not in the table's order.

Column: mmc5.xlsx-h_all_v2022_1_Hs_symbols-Unnamed_94
Genes (1895): AADAT, ABCA12, ABCA2, ABCA4, ABCC12, ABCC5, ABCC8, ABCD1, ABCD3, ABHD11, ABL1, ABLIM3, ABRAXAS1, ACACB, ACAD11, ACADSB, ACADVL, ACE2, ACER1, ACER3, ACHE, ACOT11, ACOX2, ACP1, ACSF3, ACSL1, ACSL6, ACSM2A, ACTB, ACTR1A, ADAM17, ADAM22, ADAM23, ADAMTS16, ADAMTS7, ADAR, ADCY1, ADCY10, ADCY3, ADCY8, ADCYAP1, ADCYAP1R1, ADD1, ADGRL3, ADH1B, ADIPOQ, ADIRF, ADM, ADORA1, ADORA2A, ADPRHL1, ADRB2, AFAP1L2, AFF3, AFG2A, AGAP2, AGAP3, AGO2, AGO4, AGRN, AGT, AGTR1, AHRR, AIFM1, AJAP1, AK3, AK9, AKAP6, AKAP8L, AKIRIN1, AKR1C1, AKT1, AKT2, AKT3, AKTIP, ALDH1A3, ALDH1B1, ALDOB, ALKBH8, ALPL, ALPP, ALX4, AMBRA1, AMER2, ANAPC5, ANKRD31, ANO1, ANXA1, ANXA6, AOPEP, AP1G1, AP1S1, AP2A1, AP2M1, AP4S1, AP5S1, APBA2, APC, APOA2, APOA4, APOE, APOH, APOOL, APP, APPL1, AQP4, AR, ARAP1, ARF4, ARF6, ARG2, ARHGAP22, ARHGAP30, ARHGAP33, ARHGAP40, ARHGAP6, ARHGAP8, ARHGDIA, ARHGEF15, ARHGEF35, ARHGEF4, ARL13B, ARL6, ARL6IP1, ARPP19, ARRB1, ARRB2, ARVCF, ASF1A, ASH1L, ASPM, ASTL, ASXL1, ATAD1, ATG14, ATG7, ATM, ATN1, ATP1A2, ATP1B1, ATP1B3, ATP2A2, ATP2B4, ATP5F1B, ATP5F1E, ATP5IF1, ATP5PB, ATP5PO, ATP6V1D, ATP6V1E1, ATP7A, ATP8A2, AUNIP, AURKB, AUTS2, AVPR1B, AZIN2, B3GAT2, B4GALNT4, B4GALT3, B4GALT4, BABAM1, BACE1, BAG2, BAG3, BAK1, BAP1, BAX, BCAS2, BCKDHB, BCL11B, BCL2, BCL9L, BEND3, BHMT2, BID, BIN1, BIRC2, BIRC5, BLK, BLM, BMAL1, BMP4, BMP6, BMP7, BMPER, BMPR1A, BMPR1B, BMPR2, BPIFB4, BPY2C, BRAF, BRCA2, BRD2, BRD7, BTN3A2, BTRC, BUB1, C12orf57, C1QB, C1QBP, C2CD2L, C2orf69, C3, C6orf89, CACNA1C, CACNA2D1, CADM4, CALCA, CALCR, CALM2, CALR, CAMK2A, CAMSAP3, CAPN11, CAPZA3, CAPZB, CARD8, CARD9, CARHSP1, CARTPT, CASP3, CASP8, CAT, CATSPER2, CATSPER3, CATSPER4, CATSPERT, CATSPERZ, CAV1, CAV2, CAV3, CBLL2, CBX1, CCDC39, CCDC40, CCKBR, CCL18, CCL19, CCL2, CCL20, CCL21, CCL22, CCL25, CCL3, CCL4, CCN1, CCN2, CCNB1, CCNB1IP1, CCNC, CCND1, CCNG1, CCNYL1, CCR1, CCR10, CCR2, CCR6, CCR7, CCRL2, CCT5, CD160, CD209, CD300C, CD302, CD34, CD4, CD44, CD47, CD55, CD63, CD74, CD84, CD99, CDC14B, CDC26, CDC27, CDC40, CDC42, CDC50A, CDCA8, CDH2, CDH5, CDK1, CDK20, CDK5R1, CDK5RAP3, CDKL5, CDKN1A, CDNF, CDON, CEBPG, CELF5, CENPE, CENPF, CENPH, CENPVL3, CENPX, CEP20, CEP43, CFAP161, CFAP418, CFHR2, CFL2, CFP, CHD6, CHGA, CHMP1B, CHMP7, CHP1, CHRDL1, CHRM1, CHRM5, CHRNA1, CHRNA5, CHRNA7, CHSY1, CHUK, CIDEA, CIITA, CKS1B, CLASP2, CLCF1, CLCN7, CLCNKA, CLDN22, CLDN5, CLEC5A, CLEC7A, CLIC4, CLN8, CLPTM1, CLPX, CLSTN2, CLTC, CLU, CMKLR1, CMTM6, CNPY3, CNR1, CNTN2, COA6, COCH, COL15A1, COL2A1, COL4A3, COL4A6, COL6A1, COL6A3, COL7A1, COL8A2, COLQ, COMP, COPG1, COX14, COX17, COX6A2, COX7A1, COXFA4, CPA1, CPA2, CPAP, CPB2, CPLX4, CPNE6, CPOX, CPSF6, CRACR2A, CRB2, CRIPTO, CRK, CRKL, CRMP1, CRNN, CROT, CRTAM, CRX, CSDC2, CSDE1, CSF1R, CSF2, CSNK1E, CSNK2A1, CSNK2B, CSPG4, CSTF2, CTNNA2, CTNNB1, CTNND2, CTSC, CTSF, CTSG, CTTN, CUBN, CUEDC2, CWH43, CX3CL1, CXADR, CXCL10, CXCL2, CXCL8, CXCR2, CXCR4, CXCR6, CYB561A3, CYB5R4, CYBB, CYFIP1, CYP11B1, CYP26A1, CYP26B1, CYP27B1, CYP2A13, CYP39A1, CYP4B1, CYP4F22, CYP4F3, CYP8B1, CYRIB, DAAM1, DAB1, DACT1, DAG1, DAPK3, DARS1, DBF4B, DBI, DCAF4, DCHS2, DDHD2, DDIT3, DDIT4, DDR2, DDX1, DDX39B, DDX46, DDX5, DDX6, DEDD2, DEFB1, DEFB104A, DEFB114, DEFB115, DEFB130B, DENND1B, DENND5B, DEPP1, DES, DGAT2, DHTKD1, DHX29, DHX37, DHX8, DHX9, DIAPH1, DIO2, DIP2A, DIP2B, DIS3, DISC1, DKK1, DKK4, DLG4, DLGAP5, DLL4, DLX2, DNA2, DNAJA1, DNAJC2, DNALI1, DNASE2, DNM2, DNMBP, DNMT3A, DNMT3B, DOCK8, DPEP1, DPM2, DPP10, DPYSL2, DQX1, DR1, DRD2, DTNB, DUS3L, DUSP10, DUSP8, DUSP9, DYNC2LI1, DYRK2, E2F6, E2F7, ECD, ECHDC2, ECM2, EDA, EDC4, EDN1, EDN2, EDN3, EDNRA, EEA1, EFCAB9, EFNA1, EFNA2, EFNB1, EFNB2, EFR3A, EFR3B, EGFR, EID2B, EIF1AX, EIF2AK2, EIF2B2, EIF2B5, EIF3G, EIF4A3, EIF4B, EIF4E2, EIF4EBP2, EIF4ENIF1, EIF4G1, EIPR1, ELAC2, ELANE, ELK1, ELL3, ELOVL1, ELP6, EMC6, EMILIN1, EML2, EML3, EMX2, ENO4, ENPP1, ENPP3, ENSA, ENTPD1, ENTR1, ENY2, EOMES, EP300, EPB41L3, EPGN, EPHA4, EPPIN, ERBB2, ERCC5, ERCC6L, ERCC8, ERP44, ESCO2, ESPL1, ESR1, ESRRA, ETNPPL, EVC2, EXOC6B, EXOC7, EXOC8, EXOSC4, EXT1, EXTL2, EYA4, EZH2, F11R, F2RL1, FA2H, FABP6, FADD, FAM110C, FANCA, FASLG, FASTK, FAXDC2, FBN1, FBXL4, FBXO27, FBXO39, FBXO4, FBXO7, FBXW11, FCER1G, FCGR2B, FCN1, FCRL3, FER, FERMT2, FES, FFAR1, FGA, FGF10, FGF12, FGF13, FGF18, FGF2, FGF21, FGF23, FGF7, FGFR1, FGFR2, FGFRL1, FHL3, FITM1, FKBP1B, FLCN, FLNA, FLNB, FLNC, FLT3, FLVCR1, FMO1, FN1, FOS, FOXA3, FOXB1, FOXC1, FOXH1, FOXL2, FOXN1, FOXN4, FOXP3, FOXP4, FPR2, FRS2, FUNDC2, FUT1, FUT7, FXYD4, FYB1, FYN, FZD1, FZD10, FZD5, FZD6, FZD7, FZD9, G3BP2, G6PD, GABARAP, GABBR1, GABRA3, GABRA4, GABRB2, GABRD, GABRE, GALNT3, GALR3, GAMT, GAPVD1, GATA1, GATA2, GATA3, GATA4, GBGT1, GBP1, GBP3, GBP5, GBX2, GCC2, GCDH, GCNT2, GDE1, GDPD3, GFI1B, GFRAL, GHRH, GHRHR, GHSR, GIGYF2, GIT1, GLI2, GLI3, GLUL, GMNC, GNAI3, GNAL, GNB1, GNB4, GNB5, GNG11, GNG12, GNG13, GNGT1, GOLGA1, GOLGA4, GOLGA6B, GOLGA6D, GOLPH3, GORAB, GP1BB, GPAM, GPER1, GPI, GPIHBP1, GPLD1, GPR137B, GPR15, GPR157, GPR161, GPR21, GPR37, GPR55, GPR65, GPRASP3, GPRC5D, GPS2, GPSM3, GPX1, GRAP2, GREM1, GRHL2, GRIA4, GRID2IP, GRIN2B, GRIPAP1, GRK4, GRN, GRP, GSK3B, GSN, GSTM2, GSTM5, GSTP1, GTF2H5, GTF3C1, GUCY1A1, H1-5, H2AC11, H2AC12, H2AC18, H2BC13, H2BC14, H2BC3, H2BC7, H2BC8, H2BC9, H3-3A, H3C1, H3C11, H3C12, H3C13, H3C14, H3C3, H3C4, H3C7, H3C8, H4C1, H4C13, H4C15, H4C2, H4C4, H4C5, H4C6, H4C8, H4C9, HABP4, HADH, HADHB, HAMP, HAS2, HAS3, HASPIN, HAUS7, HAUS8, HAVCR1, HAVCR2, HBA1, HBEGF, HCFC1, HCRT, HCRTR1, HCRTR2, HDAC1, HDAC10, HDAC8, HDAC9, HDC, HDGFL3, HES1, HEXIM1, HEY2, HIF1A, HINFP, HLA-C, HLA-DQA1, HLA-DRA, HLA-DRB1, HLA-DRB4, HLA-DRB5, HLA-G, HLCS, HLTF, HLX, HM13, HMGB1, HMGB2, HMGCL, HMOX1, HNF1B, HNRNPC, HNRNPD, HNRNPU, HOPX, HORMAD1, HOXA9, HOXD4, HP, HPGD, HPSE, HRG, HRH2, HRH3, HSBP1L1, HSD17B1, HSD17B11, HSD17B14, HSD17B3, HSP90AA1, HSP90AB1, HSPA13, HSPA1L, HSPA8, HSPB8, HSPBP1, HTATIP2, HTR3D, HTR5A, HTRA1, HYAL1, IBTK, ICAM1, ID2, ID3, ID4, IDH1, IDH3A, IDO2, IFI16, IFNA14, IFNB1, IGBP1, IGF1, IGF2BP1, IGFBP7, IK, IKBIP, IKBKB, IL10, IL11, IL12B, IL13, IL19, IL1A, IL1B, IL21, IL23R, IL27, IL33, IL36B, IL4, IL4I1, IL4R, IL5, IL6, ILDR1, IMPDH1, INA, INCENP, ING4, INHBA, INO80, INPP1, INPP4A, INPP5J, INS, INSIG1, INSIG2, INTS4, IPO5, IQANK1, IQGAP1, IQGAP3, IRAK1, IRAK3, IREB2, IRF4, IRF7, IRF8, IRGM, IRS2, ISG15, ITGA11, ITGA2, ITGA2B, ITGA9, ITGAD, ITGAV, ITGB1, ITGB2, ITGB3, ITGB4, ITGB6, ITPKA, IVNS1ABP, IZUMO1, JAK1, JAK3, JAM3, JARID2, KANSL3, KAT8, KCNA1, KCNA2, KCNC2, KCND1, KCNE1, KCNE2, KCNG2, KCNH7, KCNIP2, KCNJ1, KCNJ11, KCNJ12, KCNJ2, KCNJ5, KCNK9, KCNMA1, KCNMB1, KCNMB4, KCNQ1, KCNQ3, KCNS2, KCTD5, KDELR3, KDM4A, KDR, KEAP1, KIAA0319, KIF13B, KIF14, KIF21B, KIF25, KIF3A, KIF6, KIFAP3, KIR3DL2, KIT, KLB, KLC1, KLF1, KLF10, KLF12, KLHL22, KLHL3, KLRC4, KMT2B, KMT2E, KMT5C, KPNB1, KRAS, KRT26, KRT3, KRT40, KRT6B, KRT84, KRTAP20-3, KRTAP4-3, KSR1, KYNU, L1CAM, LAMP1, LAMP2, LAMTOR1, LATS2, LBP, LCE1D, LCE2D, LCK, LCMT2, LCT, LDB1, LDHC, LDLR, LEF1, LEMD3, LEO1, LEP, LEPR, LGALS3, LHCGR, LHX2, LILRA2, LIMK1, LIMS1, LMAN1, LMLN, LMO3, LNPEP, LOC102723407, LOX, LPIN3, LPL, LRG1, LRP1, LRP5, LRP8, LRPAP1, LRRC10, LRRC14, LRRC24, LRRC4C, LRRD1, LRRK2, LRRTM1, LSM8, LSS, LTF, LUZP4, LYN, LYZL4, MACF1, MACROD2, MAEL, MAFF, MAFK, MAGI2, MAK, MALSU1, MAOB, MAP2K1, MAP2K2, MAP2K5, MAP2K6, MAP9, MAPK1, MAPK10, MAPK14, MAPK3, MAPK6, MAPK8, MAPKAP1, MAPRE2, MAPT, MARCHF8, MAVS, MB, MBTD1, MC4R, MCHR2, MCM2, MCM5, MCOLN1, MDFI, MED1, MED12, MED25, MED30, MEGF10, MEGF8, MELTF, MEN1, METTL14, METTL2A, METTL5, MFN2, MGAM, MGAT4D, MIA3, MICAL1, MIEN1, MISP, MLH3, MLLT6, MLST8, MLXIPL, MLYCD, MMADHC, MMD2, MMP11, MMP14, MMP24, MMP9, MORF4L1, MORF4L2, MPC2, MPHOSPH6, MRGBP, MRPL41, MRPL46, MRPL47, MRPS11, MRPS30, MSI2, MSN, MST1R, MSX1, MSX2, MT-CO1, MT-ND2, MT-ND5, MT1X, MTCL2, MTLN, MTMR10, MTMR4, MUC1, MUC15, MUC6, MYC, MYH1, MYH10, MYL12B, MYO10, MYO1A, MYO1G, MYO5B, MYO5C, MYOG, NAA11, NAIF1, NANOS2, NANP, NAP1L1, NAPG, NAXE, NBL1, NCAPG, NCAPH, NCF1, NCR1, NDEL1, NDFIP1, NDUFA3, NDUFA5, NDUFA9, NDUFB11, NDUFB9, NDUFC2, NDUFS1, NDUFS5, NECTIN2, NEFL, NEMP1, NEO1, NEU3, NEURL1, NEUROG1, NFATC1, NFATC2, NFATC3, NFE2L2, NFKB1, NFYA, NGF, NHERF1, NIN, NKX3-1, NKX3-2, NKX6-1, NLGN2, NLRP2, NMD3, NMT1, NOBOX, NODAL, NOG, NOLC1, NOMO2, NOP53, NOS1, NOTCH1, NOX4, NPAS4, NPC1, NPHP3, NPHS1, NPNT, NPPA, NPPC, NPY1R, NR1H2, NR2E1, NR4A1, NR5A1, NR5A2, NRARP, NRCAM, NRIP1, NRK, NRXN1, NSUN2, NSUN6, NT5M, NTNG2, NTSR1, NUAK1, NUBPL, NUDC, NUDT1, NUDT10, NUP107, NUP210, NUP43, NUS1, NUSAP1, NXF2B, NXT2, OAS3, OAZ1, OAZ2, OBSCN, OBSL1, ODAD3, OPN4, OR10H5, OR1L8, OR2M5, OR2T34, OR3A1, OR4C16, OR4S2, OR51S1, OR5D18, OR5H15, OR5M8, OR7D4, OR8D2, ORM1, OSBP, OSER1, OSM, OSR1, OTP, OVOL2, OXCT1, OXTR, P2RX4, P2RX5, P2RX7, P3R3URF, PAH, PAK3, PAK5, PALB2, PAPOLG, PAPSS1, PAQR3, PARD3, PARK7, PARP9, PAX6, PAXIP1, PBK, PCDHGA5, PCK1, PCM1, PCSK2, PCSK9, PDCD10, PDE2A, PDE4D, PDE6B, PDGFA, PDGFB, PDGFRA, PDGFRB, PDK2, PDX1, PDXP, PELI3, PER2, PEX14, PFDN5, PGAM1, PGAM2, PGAM5, PGF, PHF10, PHKA2, PHLDA1, PHLDB2, PIGM, PIGR, PIGT, PIK3AP1, PIK3CA, PIK3CB, PIK3R3, PINK1, PIP5K1A, PITX3, PIWIL4, PKD2, PLA2G10, PLA2G1B, PLA2G3, PLAT, PLAUR, PLCB1, PLEC, PLK1, PLK2, PLK3, PLK4, PLK5, PLS3, PLSCR1, PLXNB2, PLXND1, PMAIP1, PMEPA1, PML, PNLIPRP1, PNLIPRP2, PNPLA2, POF1B, POLE, POLL, POLR2A, POLR2D, POLR2K, POLR3F, POM121L2, POP5, POPDC1, POU2AF1, POU4F1, PPARA, PPARD, PPARGC1B, PPAT, PPFIA1, PPFIA3, PPIA, PPM1J, PPP1R12A, PPP1R14A, PPP1R3A, PPP1R3B, PPP2CA, PPP2R5C, PPP2R5D, PPP3CA, PPP3CB, PPP6R2, PPT1, PPT2, PRDX3, PRDX5, PRELID1, PREPL, PRICKLE1, PRIM1, PRIM2, PRKAA1, PRKAA2, PRKAR1A, PRKAR2B, PRKCE, PRKCH, PRKD1, PRL, PRLHR, PRMT1, PROM1, PRPF19, PRR4, PRRT1, PRRT2, PRSS41, PRSS55, PRSS8, PSAP, PSEN1, PSMA1, PSMB10, PSMB11, PSMB3, PSMB7, PSMC2, PSMC3, PSMD1, PSMD13, PSMD2, PSMD3, PSMD9, PSME1, PSMF1, PSMG2, PTAFR, PTGDS, PTGES, PTGR2, PTGS2, PTK2B, PTPN3, PTPN6, PTPRM, PTPRZ1, PVALEF, PYCARD, PYGO1, RAB11B, RAB11FIP3, RAB1A, RAB21, RAB36, RAB38, RAB39A, RAB3IP, RABL3, RAD1, RAD21, RAD23A, RAD50, RAD9B, RAET1G, RAF1, RALGAPA1, RALGDS, RAN, RARA, RARB, RARRES2, RASA1, RASA3, RASGRF2, RASL10B, RASSF2, RB1, RBM11, RBM46, RBP2, RCC1, RDH10, REL, REST, RETSAT, REV1, RFC3, RFC4, RFPL2, RGCC, RGS2, RGS7BP, RHBDD3, RHEB, RHOC, RHOH, RHOJ, RICTOR, RIF1, RIN3, RIOK2, RIPK1, RIPK2, RMI2, RNASE6, RND2, RNF157, RNF185, RNPS1, ROCK1, ROCK2, ROM1, ROR2, RPE65, RPL17, RPL23A, RPL24, RPL26, RPL35A, RPL36, RPP25, RPS17, RPS27L, RPS28, RPS4X, RPS6KA1, RPS6KA2, RPS6KB1, RPTOR, RRAGD, RREB1, RRP1B, RRP8, RSF1, RTN4, RUSC1, RXRG, RYR2, RYR3, S100A2, S100A7, S1PR1, SAA1, SAA4, SALL4, SARM1, SAXO1, SCAP, SCARB2, SCFD2, SCGB1A1, SCIN, SCN2A, SCN9A, SCNN1A, SCP2D1, SCYL1, SDC1, SDC4, SDCBP, SDCBP2, SDHAF2, SDHD, SDS, SEC13, SEC24C, SEC31A, SEC63, SECISBP2L, SELE, SELENOK, SEPHS2, SEPTIN1, SEPTIN4, SEPTIN8, SERPINA5, SERPINB12, SERPINB3, SERPINF1, SESN2, SETDB1, SETMAR, SF3B3, SFN, SFRP1, SGF29, SGO1, SGO2, SH3BGRL2, SH3GL2, SH3YL1, SHANK1, SHH, SHISA8, SIK3, SIN3B, SIPA1L3, SIRT2, SIRT6, SIT1, SIX1, SKOR2, SLAIN1, SLAMF1, SLC11A2, SLC13A2, SLC15A4, SLC17A7, SLC18A1, SLC1A1, SLC1A3, SLC22A13, SLC23A3, SLC25A10, SLC25A18, SLC25A5, SLC25A53, SLC26A4, SLC27A2, SLC29A1, SLC2A10, SLC2A13, SLC2A3, SLC30A10, SLC31A2, SLC32A1, SLC35A5, SLC36A1, SLC38A1, SLC38A2, SLC39A3, SLC4A1, SLC4A4, SLC4A8, SLC5A3, SLC5A8, SLC6A12, SLC6A18, SLC6A3, SLC7A10, SLC7A11, SLC8A1, SLC8A2, SLC9A1, SLC9A5, SLCO2B1, SLF1, SLIT2, SLITRK1, SLITRK3, SLU7, SLX4, SMAD2, SMAD3, SMAD9, SMARCA4, SMARCA5, SMARCAD1, SMARCB1, SMARCC2, SMARCD2, SMARCD3, SMC6, SMCR8, SMO, SMPD1, SMS, SNAI2, SNAP23, SNAPIN, SND1, SNF8, SNPH, SNRNP48, SNRPA, SNRPG, SNX18, SNX30, SOD2, SORCS3, SORL1, SOWAHC, SOX11, SOX8, SP1, SPACA6, SPACA9, SPAG6, SPART, SPATA32, SPDYE15, SPEF1, SPI1, SPIC, SPIN2A, SPINK14, SPINK5, SPINT2, SPPL3, SPRY4, SPTBN2, SRC, SRCAP, SRCIN1, SREBF1, SREBF2, SRF, SRGAP2, SRI, SRP54, SSPN, SSR4, SSRP1, SSTR5, STAC, STAT5A, STAT5B, STC2, STEAP3, STEAP4, STK24, STK26, STKLD1, STOX1, STX12, STX4, STXBP1, STXBP5, STYXL1, SULT1A2, SULT1A3, SUMO3, SUPT6H, SV2A, SWAP70, SWSAP1, SYK, SYNE3, SYNPO, SYNPO2, SYNPO2L, SYT2, SYT8, SYT9, TAB1, TACR3, TACSTD2, TAF10, TAF7, TAFA5, TALDO1, TAMALIN, TASL, TBC1D10A, TBC1D17, TBC1D20, TBC1D21, TBP, TBX2, TBX3, TCAP, TCF7L1, TEK, TENT2, TENT4A, TERT, TESC, TET2, TEX264, TGFB1, TGFB2, TGFBR1, THADA, THRAP3, THTPA, THY1, TIAM2, TIPE3, TIRAP, TJP3, TLR3, TLR9, TM7SF3, TMA16, TMC6, TMED2, TMEM123, TMEM17, TMEM201, TMEM231, TMEM39A, TMEM53, TMEM64, TMEM65, TMOD1, TMOD3, TNF, TNFRSF11B, TNFRSF1A, TNFRSF25, TNFSF13B, TNFSF18, TNFSF4, TNFSF9, TNIP2, TNN, TNR, TOM1L2, TOP1, TOP2A, TOPAZ1, TOR1A, TP53, TP53BP1, TPCN2, TPH2, TPI1, TPM1, TPR, TRAF2, TRAF3, TRAF6, TRAK1, TRAM2, TRAPPC1, TRAPPC6B, TREM2, TRH, TRIAP1, TRIB3, TRIM27, TRIM29, TRIM46, TRIM68, TRIP13, TRPV2, TSC1, TSPO2, TTBK1, TTC8, TTYH3, TUBA3C, TUBA3D, TUBB3, TUBB4A, TUBG1, TWF2, TWIST1, TWSG1, TXNIP, TXNL1, TYMP, TYR, U2SURP, UAP1, UBB, UBC, UBE2N, UBE3C, UBR3, UBR5, UCHL3, UCP2, UGGT2, UGT1A3, UGT1A4, UGT1A9, UGT2B11, UGT2B4, UQCRB, UQCRC2, URI1, USP11, USP17L5, USP39, USP47, USP50, USP7, VAMP3, VANGL1, VASH1, VCP, VEGFC, VENTX, VILL, VIM, VMP1, VPS11, VPS13C, VPS33A, VPS37C, VPS41, VWF, WDPCP, WDR19, WDR5, WDR77, WDR81, WHAMM, WIPI2, WNT10B, WNT11, WNT16, WNT3A, WNT4, WNT5A, WNT6, WNT9A, WWC2, XIAP, XPO6, XRCC1, XRCC3, XRN1, XXYLT1, XYLT2, YKT6, YTHDF2, YWHAG, YWHAZ, YY1, ZBTB1, ZBTB16, ZBTB7B, ZC3H12B, ZDHHC7, ZFP36L2, ZFPM2, ZFYVE1, ZHX1, ZNF143, ZNF205, ZNF207, ZNF268, ZNF274, ZNF365, ZNF385A, ZNF488, ZNF658, ZPBP2

Column: mmc5.xlsx-h_all_v2022_1_Hs_symbols-Unnamed_95
Genes (1892): A1BG, A2ML1, AACS, ABCA1, ABCB8, ABCD4, ABCG1, ABCG2, ABHD10, ABHD16A, ABHD6, ABL1, ABL2, ACACB, ACADL, ACAN, ACE, ACHE, ACOD1, ACOXL, ACSM1, ACTB, ACTG1, ACTL6A, ACTL6B, ACTN1, ACTN3, ACTN4, ACVRL1, ADAM17, ADAM21, ADAMTS1, ADAMTS16, ADAMTS17, ADAMTS9, ADCY5, ADCY6, ADCY8, ADCYAP1R1, ADM, ADORA1, ADORA2A, ADRM1, AFDN, AFMID, AGAP5, AGO2, AGRN, AGT, AGTR1, AHI1, AKAP13, AKIP1, AKR1B1, AKR1C2, AKR1C3, AKT1, AKT2, ALDH1B1, ALDH3A1, ALDOA, ALKBH2, ALKBH3, ALOX12, ALOX15, ALOX5, ALPG, ALPP, ALS2, AMACR, AMBP, AMELX, ANAPC1, ANAPC10, ANG, ANGPT1, ANK2, ANKLE1, ANKLE2, ANKRD17, ANKRD2, ANKRD27, ANKRD53, ANO6, ANO7, ANTKMT, ANXA5, ANXA9, AP1G2, AP2A2, AP2S1, APAF1, APC, APCS, APLP2, APOB, APOBEC3B, APOE, APOH, APOM, APPL2, AQP1, AQP10, AQP11, AR, ARC, ARFGAP3, ARG1, ARHGAP11B, ARHGAP5, ARHGDIA, ARHGEF19, ARHGEF33, ARHGEF37, ARID2, ARID4A, ARL1, ARL13B, ARL2, ARLN, ARRB1, ARRB2, ARX, AS3MT, ASAH2B, ASCC3, ASH2L, ASPH, ASXL1, ATF7IP, ATG101, ATM, ATOH1, ATP1A2, ATP2A2, ATP2A3, ATP2B1, ATP2B4, ATP5F1A, ATP5F1E, ATP5MC1, ATP6V0A4, ATP6V0B, ATP6V0E1, ATP6V1G1, ATP6V1G3, ATP8B3, AXIN2, B3GALT4, B3GAT1, B3GNT9, B4GALNT2, B4GALT2, B4GALT3, BABAM1, BACE1, BAD, BAG6, BARD1, BAX, BBC3, BBS2, BBS4, BCCIP, BCDIN3D, BCL2L13, BCL6, BCOR, BCR, BIN1, BIRC2, BIRC3, BLOC1S6, BMP4, BMP5, BMPER, BMPR2, BOLA2, BPGM, BPIFA2, BPNT2, BRCA2, BRD7, BRS3, BTG2, BTG3, BTN3A1, BUB1B, C1QC, C20orf173, C3, C8B, C9orf72, CABP4, CACNA1D, CACNB2, CACNG8, CADM1, CADM2, CALCA, CALHM3, CALM1, CALM3, CALR3, CAMK2B, CAMK2N1, CANX, CAPN2, CAPZA2, CARD16, CARTPT, CASK, CASP2, CASP4, CASR, CATSPER1, CATSPER4, CAV2, CAV3, CBFA2T2, CBLN2, CCAR2, CCDC117, CCDC78, CCDC8, CCDC85C, CCDC88A, CCL17, CCL19, CCL20, CCL21, CCL22, CCL4, CCL5, CCN1, CCNA2, CCNB1, CCNE1, CCNT1, CCNY, CCR1, CCR2, CCR3, CCR7, CCRL2, CCT2, CD151, CD160, CD19, CD1E, CD200, CD209, CD226, CD44, CD59, CD69, CDC14A, CDC20, CDC20B, CDC25B, CDC25C, CDC37, CDC42EP1, CDCA5, CDHR2, CDK1, CDK16, CDK20, CDK9, CDKN2D, CELSR1, CEND1, CENPE, CENPL, CEP120, CEP20, CEP72, CFAP100, CFB, CGAS, CGB3, CGNL1, CHCHD10, CHD8, CHMP1B, CHMP2A, CHMP2B, CHMP4C, CHMP5, CHN1, CHODL, CHP1, CHRM3, CHRNA2, CHRNA3, CHSY1, CIB1, CIMAP1A, CIMAP3, CIT, CITED1, CKS1B, CKS2, CLASP1, CLASP2, CLCA1, CLCNKA, CLDN17, CLDN20, CLDN3, CLDN4, CLEC12B, CLEC16A, CLEC18C, CLEC4E, CLEC4F, CLEC6A, CLIC4, CLK2, CLN6, CLPX, CNKSR2, CNKSR3, CNN3, CNOT2, CNOT6L, CNP, CNR1, CNTF, COBLL1, COG3, COL13A1, COL7A1, COL9A3, COLEC11, COLGALT2, COMP, COPS3, COPS5, CORO1A, COX4I1, COX6B1, COX7B, COX8A, COX8C, CPA2, CPLANE2, CPS1, CPZ, CR2, CRB2, CREBBP, CRK, CRKL, CRLF1, CRTC1, CRY2, CRYBA1, CSF1R, CSF2RA, CSF3, CSGALNACT1, CSGALNACT2, CSNK2A2, CSNK2B, CSPG5, CSTF3, CSTL1, CTCF, CTH, CTLA4, CTNNB1, CTNNBIP1, CTNND1, CTNS, CTR9, CTRB1, CTSH, CTSK, CTTN, CXCL12, CXCL13, CXCL3, CXCL8, CXCR2, CYBA, CYBRD1, CYFIP1, CYLC1, CYP11B1, CYP11B2, CYP1B1, CYP26C1, CYP27B1, CYP2B6, CYP2W1, CYP39A1, CYP4F12, CYP4X1, CYP4Z1, CYTH3, CYTH4, DAB1, DAB2IP, DAG1, DAXX, DAZ1, DBH, DCHS1, DCK, DCTN5, DCUN1D3, DDB1, DDI2, DDR2, DDRGK1, DDX10, DDX3X, DDX41, DDX49, DDX6, DEFA3, DEFB116, DEFB124, DEFB4A, DENND1B, DENND5A, DES, DEUP1, DFFA, DGKA, DGKB, DGKQ, DGKZ, DGUOK, DHRS13, DHX36, DIAPH3, DISC1, DKC1, DKK1, DLG1, DLG4, DLG5, DLGAP5, DLL4, DLX1, DLX3, DMPK, DNAAF10, DNAH14, DNAI1, DNM2, DNMT1, DNMT3B, DNTT, DOCK10, DOCK5, DOLK, DPEP3, DPM2, DPY19L1, DPYSL3, DRAP1, DRD2, DRD3, DRG1, DSCAM, DSG3, DTL, DTNBP1, DTWD1, DUSP19, DUSP29, DUSP3, DUSP9, DVL1, DVL2, DYNAP, DYRK2, DYSF, E2F5, EBP, ECM1, ECPAS, EDA, EDA2R, EDN1, EDN3, EDNRA, EDNRB, EEF1B2, EFNA1, EFNA5, EFNB2, EGF, EGFR, EGLN2, EGLN3, EGR1, EHD3, EHMT2, EIF2AK4, EIF3H, EIF3J, EIF3K, EIF4E, EIF4G1, ELF3, ELK3, EML1, EML5, EMP1, ENDOG, ENG, ENKUR, ENO1, ENPP1, EPAS1, EPB41L5, EPHA7, EPS8L3, ERAP1, ERBB2, ERC1, ERC2, ERCC3, ERCC4, ERCC6, ERGIC3, ERO1B, ERP29, ERRFI1, ESD, ESPL1, ESPN, ESRP1, ESRRB, ETAA1, ETFBKMT, ETS2, EXOC4, EXOC5, EXOSC3, EXOSC4, EXOSC5, EXOSC9, EXT2, EXTL3, F10, F2R, F3, FABP4, FABP7, FADS1, FAM161A, FAM20C, FAM89B, FANCC, FAP, FAT1, FAT3, FBLL1, FBXL3, FBXO42, FBXW7, FCGR2B, FCHO1, FCN2, FCN3, FER1L5, FERMT2, FES, FFAR2, FGB, FGF11, FGF13, FGF6, FGF9, FGFBP1, FGFR1, FGFR2, FGFR4, FGFRL1, FGG, FGL1, FGR, FIBP, FKBP1B, FLAD1, FLII, FLNA, FLNC, FLOT2, FLT4, FLVCR1, FMNL2, FMO2, FMR1, FNIP1, FOLR1, FOS, FOXE3, FOXG1, FOXJ1, FOXM1, FOXN4, FOXO4, FOXP1, FOXRED1, FRMD8, FURIN, FUT4, FUT8, FUZ, FXYD6, FYN, FZD1, FZD2, FZD3, FZD4, FZD9, G3BP2, GAA, GABARAP, GABRA4, GABRB3, GABRE, GABRG1, GABRR3, GAL, GALNT17, GAPDH, GAPVD1, GAS6, GATA2, GATA3, GATA6, GATD1, GBA1, GBE1, GBP2, GBX2, GCC2, GCGR, GCH1, GCLC, GCN1, GCNT3, GCNT7, GCSH, GFI1, GFPT1, GGT6, GHR, GIMAP5, GINS4, GIP, GJA1, GLB1L2, GLCE, GLI2, GLI3, GLRB, GLRX2, GLT6D1, GLYR1, GMFB, GNAQ, GNAS, GNG10, GNG11, GNGT1, GNGT2, GNMT, GOLGA4, GOLGA6B, GOLGA7, GOLGA8M, GON4L, GP5, GPAT3, GPATCH3, GPC4, GPER1, GPHA2, GPLD1, GPM6A, GPR132, GPR146, GPR173, GPR174, GPR22, GPR37, GPR37L1, GPR68, GPX5, GRB2, GREM1, GRIA1, GRID2, GRIK1, GRIN1, GRIN2B, GRIN3A, GRPEL1, GRXCR1, GSN, GSTM2, GSTP1, GTF2H2C, GTF3C2, GTPBP4, GTSE1, GUCA1C, GUCY1A1, GUCY1B1, H2AB1, H2AC11, H2AC14, H2AC15, H2AC19, H2AC6, H2AC7, H2AC8, H2AX, H2BC10, H2BC15, H2BC18, H2BC7, H2BC8, H2BC9, H3-3A, H3-3B, H3C1, H3C10, H3C6, H3C7, H3C8, H4C12, H4C14, H4C2, H4C5, H4C9, HADH, HAND2, HAUS7, HAVCR2, HBA2, HCN2, HCRTR2, HCST, HDAC2, HDAC3, HDAC9, HES1, HEXIM1, HEY2, HGF, HGS, HHEX, HIP1R, HIPK1, HIPK2, HK1, HKDC1, HLA-A, HLA-C, HLA-DQA2, HLA-DRB1, HLA-DRB3, HLA-E, HLA-F, HLX, HMGB1, HMGCS2, HNF4A, HNRNPA0, HNRNPA1, HNRNPD, HNRNPK, HNRNPU, HOOK3, HOXA1, HOXA10, HPR, HPRT1, HPX, HRG, HS2ST1, HS6ST2, HSD17B12, HSD17B14, HSD17B2, HSD17B3, HSD17B4, HSP90AA1, HSP90AB1, HSPA1A, HSPA2, HSPA5, HSPB1, HSPD1, HTR1A, HTR1B, HTR3C, HTR6, HTT, HYAL2, ID2, IDH1, IDO1, IFI35, IFNA5, IFNK, IFT52, IFT54, IGF2, IGF2BP3, IHO1, IKBKG, IL10, IL12A, IL12RB1, IL13, IL13RA2, IL17RA, IL1B, IL1RN, IL2, IL21R, IL24, IL3, IL33, IL33R, IL34, IL36R, IL4I1, IL5, IL6, IL6ST, IL9R, ILRUN, IMP4, IMPACT, IMPDH2, INAVA, INCA1, INCENP, ING1, ING5, INHBA, INHBB, INIP, INPP4A, INPP5D, INPP5F, INPP5J, INPP5K, INSR, INTS7, IQCF1, IRAK4, IRF4, IRGM, ISG15, ISL1, ITCH, ITGA2, ITGA3, ITGAE, ITGAL, ITGAM, ITGB1, ITGB1BP1, ITGB2, ITGB3, ITGB5, ITK, ITPR1, ITPR2, JAG2, JAK2, JAM2, JMJD1C, JMJD4, JMJD6, JPH3, JUN, JUP, KAT14, KAT2A, KAT6A, KAT6B, KATNA1, KCNA1, KCNA2, KCNB1, KCND2, KCNE1, KCNF1, KCNG2, KCNH2, KCNH8, KCNIP2, KCNJ10, KCNJ12, KCNJ13, KCNJ2, KCNJ8, KCNK10, KCNN4, KCNQ4, KCNS1, KCTD17, KDF1, KDM1B, KDM4A, KDM4D, KDM5D, KDM6A, KDR, KGD4, KHDRBS1, KIF14, KIF17, KIF18A, KIF1A, KIF22, KIF24, KIF27, KIF3A, KIF5A, KIF9, KIFC1, KIR2DL1, KLF10, KLF5, KLF8, KLHDC1, KLHDC3, KLRK1, KMO, KNTC1, KPNA2, KRAS, KRT10, KRT4, KRT79, KRT85, KRTAP4-2, L1CAM, LACC1, LAMA1, LAMB2, LAMTOR1, LAMTOR3, LBP, LBR, LCE3A, LCK, LDHA, LDLRAP1, LEF1, LEP, LEPR, LETMD1, LGALS3, LGALS4, LGALS9, LHCGR, LHFPL4, LHX2, LHX4, LIAS, LILRB1, LILRB4, LIMS1, LIPG, LIX1, LMOD1, LPIN1, LRIG2, LRP1, LRP2, LRP4, LRP5, LRP6, LRPPRC, LRRC10, LRRC24, LRRC4, LRRK2, LSM1, LSM14A, LSM5, LTBP1, LTK, LURAP1, LYN, LYRM7, LYZL4, MACROH2A2, MAD2L1BP, MADCAM1, MAGEB10, MAGEC2, MAGOH, MALRD1, MAN2A1, MAOA, MAP2K1, MAP2K3, MAP2K7, MAP3K12, MAP3K2, MAP4, MAPK1, MAPK13, MAPK7, MAPK8, MAPK8IP3, MAPKAPK5, MAPRE1, MAPT, MASP1, MB21D2, MBP, MBTD1, MBTPS1, MBTPS2, MC1R, MC3R, MCCC2, MCEE, MCIDAS, MCM3, MCU, MDK, MDN1, MEAF6, MEAK7, MECP2, MECR, MED12, MED13, MED14, MED31, MEFV, MEIOB, MFN2, MFSD12, MFSD8, MGAT4D, MICU3, MID1, MIF4GD, MISP, MKKS, MKS1, MLLT11, MMP12, MMP9, MOAP1, MOG, MOS, MPO, MRPL12, MRPL21, MRPL22, MRPL40, MRPS14, MRPS9, MSH2, MSH3, MSN, MST1R, MSX1, MSX2, MT-CO2, MT-ND3, MT-ND4, MT-ND5, MT2A, MT3, MTA2, MTARC2, MTBP, MTHFR, MTMR14, MTMR9, MTOR, MUC17, MUSK, MYC, MYH11, MYH2, MYO1C, MYO6, NAB2, NABP1, NABP2, NAP1L2, NAPA, NAT10, NBN, NCAPH2, NCBP2, NCEH1, NCF1, NCF4, NCKAP5L, NCOA2, NCOA3, NCOR1, NDOR1, NDUFA12, NDUFA5, NDUFA6, NDUFA7, NDUFB10, NDUFS1, NDUFS2, NDUFS6, NEB, NECTIN3, NEFL, NEK6, NEURL2, NF1, NFATC2, NFYB, NGEF, NGF, NGFR, NGLY1, NIN, NINJ1, NIPBL, NKAP, NKD2, NKX2-1, NLGN1, NLGN4Y, NLRP2B, NLRP3, NLRP6, NME1, NME8, NNMT, NOD2, NODAL, NOG, NOL3, NOP10, NOP58, NOS1, NOS3, NOTCH1, NOTO, NOVA1, NPC1L1, NPFFR2, NPM1, NPNT, NPR1, NPS, NPTX1, NPY2R, NR1D1, NR1H4, NR4A1, NR4A3, NRBP2, NRP1, NRSN1, NRXN2, NSD3, NSUN2, NT5C1B, NUAK1, NUB1, NUFIP2, NUMA1, NUP35, NUP62CL, NUSAP1, OARD1, OAZ2, OAZ3, OBSL1, OC90, OCRL, OFD1, OGDHL, OMD, OPHN1, OPN1SW, OR10A4, OR10A5, OR10AD1, OR1N2, OR2M3, OR2T10, OR4C11, OR4C6, OR51F2, OR56B4, OR5AS1, OR5K3, OR5M11, OR9A4, ORC6, OSBP2, OSGEP, OSM, OTUD7B, OVOL2, OXR1, P2RX1, P2RX7, P2RY12, PACSIN2, PAK2, PAK4, PAK5, PANX3, PAQR8, PARD6A, PARK7, PARP16, PARVB, PATZ1, PAX5, PAXIP1, PCDHGA4, PCID2, PCK2, PCM1, PCNA, PDCD10, PDCD5, PDE8B, PDE9A, PDGFB, PDGFRA, PDGFRB, PDPN, PDS5B, PDX1, PDXP, PEBP1, PELI1, PERP, PEX14, PEX5, PEX6, PFKFB1, PFN3, PGAP3, PGLYRP2, PGM1, PGM5, PHACTR2, PHACTR4, PHB1, PHB2, PHKG2, PHOX2B, PICALM, PIGT, PIGZ, PIK3C2B, PIK3C3, PIK3CA, PIK3CB, PIK3CD, PIK3R1, PIK3R2, PIKFYVE, PIM1, PIM2, PIM3, PINK1, PIP4K2B, PIP4K2C, PITPNB, PITPNM3, PIWIL2, PKD1, PKN2, PLA2G10, PLA2G12B, PLA2G1B, PLA2G4F, PLAAT2, PLAU, PLCB3, PLCG1, PLCG2, PLD2, PLD4, PLEKHO1, PLK1, PLK4, PLK5, PLOD1, PLSCR1, PLTP, PMAIP1, PMEPA1, PML, PNKP, PNLIPRP2, PNPLA4, POLE, POLG2, POLM, POLR1D, POLR2A, POLR2L, POLR3A, POLR3G, PON1, POR, POU4F2, PPARA, PPARD, PPARG, PPARGC1A, PPIA, PPIL2, PPM1B, PPP1R9B, PPP2CA, PPP2CB, PPP2R1A, PPP2R1B, PPP3CA, PPP3R1, PPP4C, PPP4R2, PPT1, PRDX1, PRELID3B, PRF1, PRIM2, PRKAA2, PRKACA, PRKACG, PRKCA, PRKCD, PRKCQ, PRKD1, PRKD2, PRKDC, PRKN, PRLR, PRMT2, PROC, PROX1, PRR7, PRSS21, PRSS37, PSAT1, PSD2, PSEN1, PSMA1, PSMA2, PSMB11, PSMB2, PSMB8, PSMD11, PSMD4, PSMD6, PSRC1, PSTK, PTBP2, PTGIS, PTGS2, PTH, PTK2B, PTPN11, PTPN14, PTPN2, PTPN6, PTPN9, PTPRC, PTPRO, PTPRR, PYCR1, PYDC5, PYHIN1, RAB11FIP2, RAB12, RAB1A, RAB2B, RAB3IP, RAB7A, RAB9A, RAC1, RAD21, RAD21L1, RAD23B, RAF1, RAI1, RALBP1, RAMP3, RANBP1, RAP1A, RAP2B, RARB, RARRES2, RB1, RB1CC1, RBFOX1, RBM4, RBM42, RBM5, RBMX, RBMY1B, RBMY1F, RBP1, RBP3, RBP4, RBX1, RCBTB2, RCOR1, RD3, RDH16, RELN, REN, REST, RETREG2, RFC4, RFPL1, RGS14, RGS2, RHOA, RHOBTB2, RHOBTB3, RHOG, RICTOR, RIGI, RIMS1, RIPK1, RIPK2, RIPK3, RIPPLY1, RNASE1, RNASEH2A, RNASEH2B, RNASEL, RND2, RNF112, RNF130, RNF139, RNF144B, RNF157, RNF166, RNF167, RNF182, RNF19B, RNF207, RNF8, RNMT, ROCK2, ROMO1, RP1, RPA4, RPH3A, RPL10A, RPL26, RPL35A, RPL36AL, RPL37, RPL4, RPL7A, RPS23, RPS27A, RPS29, RPS3A, RPS4Y2, RPS6KB1, RPS7, RRAGC, RS1, RSU1, RTCB, RTN4RL1, RTP4, RUFY3, RUVBL2, RYR2, RYR3, S100A4, S100A9, SACK1D, SAFB, SALL1, SAMM50, SARS1, SASH3, SBF1, SCAMP5, SCARB1, SCGB1A1, SCIMP, SCIN, SCN11A, SCN1A, SCN8A, SCO2, SCRIB, SDK2, SEC16A, SEC24B, SEC24D, SEC31A, SEC31B, SELENOF, SELENON, SEMA4A, SEMA4G, SEMA6D, SENP1, SEPSECS, SEPTIN5, SERPINA6, SERPINB11, SERPINB4, SERPINC1, SERPINF1, SERPING1, SETDB1, SETMAR, SEZ6, SF3A3, SF3B1, SFN, SFPQ, SFRP1, SFRP2, SFRP4, SGK1, SGSH, SH3BP5, SH3GL1, SH3GLB1, SH3RF3, SHANK1, SHANK2, SHC1, SHFL, SHISA5, SHISA7, SHLD3, SHOC1, SIDT2, SIN3A, SIRT1, SIRT2, SIRT6, SKP1, SLAMF1, SLBP, SLC11A1, SLC12A8, SLC15A4, SLC16A10, SLC16A14, SLC16A9, SLC17A6, SLC18A1, SLC18A2, SLC1A1, SLC1A2, SLC1A3, SLC1A4, SLC1A5, SLC1A6, SLC22A6, SLC24A3, SLC24A4, SLC25A12, SLC25A2, SLC25A6, SLC26A4, SLC26A5, SLC27A1, SLC27A3, SLC27A4, SLC29A3, SLC35A4, SLC35D2, SLC37A2, SLC39A12, SLC39A14, SLC3A2, SLC40A1, SLC4A1, SLC52A3, SLC5A12, SLC6A13, SLC6A14, SLC6A15, SLC6A9, SLC8A1, SLC8A3, SLC9B2, SLCO1B1, SLCO1C1, SLCO4C1, SLFN14, SLITRK1, SLITRK2, SLITRK6, SLN, SLX4, SMAD1, SMAD3, SMAD7, SMARCA5, SMARCC1, SMARCC2, SMARCD1, SMARCD3, SMARCE1, SMCHD1, SMG1, SMG6, SMO, SMPD2, SMURF1, SMYD2, SNAI1, SNAP25, SNCB, SNF8, SNRPN, SNW1, SNX5, SOCS5, SOD1, SORBS2, SORL1, SOST, SOSTDC1, SOX11, SOX6, SOX9, SP1, SPAST, SPDL1, SPHK2, SPI1, SPINK1, SPN, SPP2, SPPL3, SPTBN4, SQSTM1, SRC, SRCAP, SRGAP2, SRSF11, SSB, SSTR4, ST3GAL5, STAG2, STAT5B, STAT6, STATH, STEAP2, STK11, STMN1, STMN3, STPG4, STX19, STX1A, STX7, SULT1A1, SULT1A3, SULT2A1, SUN5, SUPV3L1, SVIL, SYCE2, SYCP2, SYNE1, SYNGR1, SYNPO, SYT11, SYT15, TACR1, TAF11, TAF1L, TAF4, TAF9, TAL1, TANGO2, TAOK3, TAP1, TAS2R16, TBC1D10C, TBC1D21, TBC1D28, TBK1, TBX1, TBX2, TBX5, TCAF2, TCEA1, TCF7L2, TCL1A, TEAD4, TECR, TENM4, TENT5B, TENT5D, TERT, TF, TFAP2A, TGFA, TGFB1, TGFBR2, THAP11, THBS4, TIAM2, TIMM50, TIMP1, TLK2, TLN1, TLR1, TLR2, TLR4, TMBIM6, TMED1, TMEM119, TMEM163, TMEM170A, TNF, TNFAIP6, TNFRSF13C, TNFRSF1B, TNFRSF21, TNFSF4, TNR, TNS2, TOLLIP, TOMM20L, TPCN1, TPCN2, TPPP2, TPTE2, TRAF6, TRAPPC12, TRDMT1, TRIM25, TRIM31, TRIM34, TRIM35, TRIM37, TRIM40, TRIM58, TRIM6, TRIM62, TRIM9, TRIML2, TRIP6, TRPC1, TRPC4AP, TRPC6, TRPM2, TRPM4, TRPV2, TRPV4, TSC1, TSEN54, TSG101, TSPAN15, TTC21B, TTC8, TTLL5, TTN, TUBA1A, TUBA8, TUBAL3, TUBB6, TUBB8, TUBG1, TWF2, TXNIP, TYK2, TYRP1, U2AF2, UAP1, UBA52, UBC, UBD, UBE2C, UBE2D1, UBE2D3, UBE2E1, UBE2J1, UBE2N, UBXN8, UCHL1, UGDH, UGT1A4, ULK3, UNC45A, UNCX, UQCC3, UQCRC1, UQCRFS1, USE1, USP1, USP25, USP33, USP40, USP5, USP50, USP9X, VAMP2, VAMP3, VAMP5, VANGL2, VAPA, VAV2, VAV3, VDAC3, VDR, VEGFA, VPS13D, VPS16, VPS33B, VPS35, VPS35L, VPS36, VPS4B, VPS54, VPS72, VRK3, WASF3, WASHC2C, WDFY2, WDR24, WIPI1, WNT1, WNT10A, WNT2B, WNT3A, WNT4, WNT5A, WNT6, WNT7B, WNT9B, WWOX, WWP2, XBP1, XCR1, XIAP, XPO1, XYLT1, YBX3, YEATS4, YIF1A, YME1L1, YTHDF1, YWHAQ, ZBED3, ZBTB20, ZC3H12A, ZCCHC3, ZDBF2, ZDHHC15, ZDHHC2, ZDHHC22, ZEB1, ZFAND6, ZFP36, ZG16, ZNF219, ZNF268, ZNF275, ZNF350, ZNF37A, ZNF438, ZNF526, ZNF644, ZZEF1
